Paper: PMC12646650
Source: Rummagene, which extracts columns of genes from supplementary tables. Genes are given as human symbols even where the study used another organism, and not in the table's order.

Column: jci-135-192368-s324.pdf-2-HEPACAM2
Genes (32): ADAMTS1 ADCY2 ATOH1 CACNA1G CACNG4 CFAP69 CPAMD8 CRISPLD1 FAM135B FAM43A FFAR4 FLG GALNT12 HERC5 HSPA12B IRS2 LAMA1 LBH LRATD1 LRRTM4 MAFB MME NEFH NTN4 PCDH19 SLC45A3 SPOCK3 SPTSSB TLE4 TMPRSS2 TSC22D3 WNT5A
